Paper: PMC9396565
Gene lists read by software from the paper's tables and supplementary files (Rummagene). Names were converted to human gene symbols, whatever the organism studied; row order is not kept.

Column: 12979_2022_296_MOESM1_ESM.docx-1-Biomarker
Caption: recipients, CMV positivity clearly abrogated the association between ΔBA and vaccine response, especially for A/H**1**  Additional file 1: Supplementary Table 1. Regression table describing the association between standardized, natural-log 4-week antibody titres and ΔBA in high-dose recipients, including a two-way interaction between ΔBA and CMV serostatus. Supplementary Table 2. KDM training parameters derived from the CLSA and used calculate biological aging in the vaccination cohort. Supplementary Figure 1. Characteristics of KDM biological age (BA) in the CLSA training cohort and associations with the frailty index (FI). A) Pearson’s correlation (R) for BA with chronological age and significance (p) for females (red asterisk) and males (blue dots). B) Distribution of ΔBA in females and males, including the mean and standard deviation. C) Differences in years for ΔBA (and 95% confidence interval) for pre-frail (0.10=FI<0.21) and frail (FI=0.21) individuals relative to robust (FI<0.10) individuals; estimates calculated using univariate regression
Genes (6): GPT, TNF, ALB, HSD11B1, IL6, CD4
